Paper: PMC12800137
Gene lists read by software from the paper's tables and supplementary files (Rummagene). Names were converted to human gene symbols, whatever the organism studied; row order is not kept.

Column: 41467_2025_67131_MOESM12_ESM.xlsx-Data_S10-Unnamed_1; 41467_2025_67131_MOESM13_ESM.xlsx-Data_S11-Data_S11_Survival_analysis_of_differentially_expressed_genes_in_Data_S10_based_on_the_TCGA_database; 41467_2025_67131_MOESM19_ESM.xlsx-Fig_4-Unnamed_2
Genes (39): ACOX3 BORCS6 CEP250 CLK4 CNPY4 CSNK1D DNAAF2 E4F1 ELAVL2 FABP3 GGPS1 GNG4 GPC6 H1-2 KBTBD8 MAN1A2 MPRIP MRPS18A MT-CO2 MYO9B NAT1 ORC5 PARG PDF PLEKHG4B PTRH1 RBIS RBM3 RHOB SEC14L4 SUN2 TAF2 TMEM128 TMT1B TTC5 VARS2 ZBTB24 ZFAND1 ZNF414
